Paper: PMC8855809
Gene lists read by software from the paper's tables and supplementary files (Rummagene). Names were converted to human gene symbols, whatever the organism studied; row order is not kept.

Column: jciinsight-7-152198-s012.xlsx-SupplTable3_CHN_DNM-Unnamed_4
Caption: Supplemental tables 1-14
Genes (192): ACHE, ACVR2A, ADARB2, ADGRV1, ADNP, ADNP2, AGXT2, AHNAK2, AHSG, AKNA, ALDH18A1, ALPG, ANK2, ANKFY1, ANO10, APBB3, ATP13A3, ATP8A2, B4GALT6, BEST1, BMP5, BTBD2, C2CD2L, C4orf50, C6orf120, CACNG2, CADPS, CAMK2B, CAPN12, CARD10, CARNMT1, CASKIN2, CCDC174, CCDC185, CECR2, CEP170B, CERS3, CFAP46, CHD7, CNTN1, COL24A1, CORO6, CPA4, CROT, CRYGS, CSMD2, CTSA, DLEU7, DLG5, DNAH10, DNAH8, EDEM3, EFCAB6, EMC7, EPHA8, EVC, F2RL3, FBN2, FBN3, FBRSL1, FBXO31, FCGRT, FGL1, FLT1, FLT4, FPR3, FSTL5, GATA6, GIMAP7, GJB5, GMPPB, GNB1L, GOLIM4, GOT2, HAAO, HAGH, HEATR5B, HIF3A, HIPK1, HMCN2, HNRNPF, HSPBAP1, IDH3A, INPP5B, JAG1, JAK3, KCNH3, KIF18B, KLF4, KLHL25, KMT2D, LAMP3, LETM1, LINGO1, LRP1, LRPPRC, MAP3K19, MAPK1, MED12L, METTL25, MIB2, MLF2, MNT, MROH7, MSMO1, N4BP2L1, NAA15, NEFH, NFRKB, NMI, NOTCH1, NOTCH2, OR13C3, OR1A2, OR1S1, PARP12, PARP14, PDE12, PDE3A, PER2, PIKFYVE, PIWIL1, PLCE1, PLD1, PLEC, PLIN3, PLXNB2, PRDM14, PRSS48, PSD, PSMA4, RASAL2, RASGRF1, RGPD4, RIMS1, RIN3, RNF103, ROBO1, SCAMP5, SDF2, SDK1, SEL1L2, SETD2, SH3TC1, SHOC2, SKIL, SLC17A9, SLC36A1, SLC51A, SLC6A11, SLFN5, SMG1, SNRNP200, SNX21, SOX10, SPTBN2, SRRM2, STRN4, STXBP2, SUCLA2, SYNPO2, TACO1, TAF6, TAS2R39, TCTN2, TECPR2, TEP1, TESK2, TFEC, TMEM184C, TMEM74, TMPRSS5, TNRC6A, TNS2, TRAF3, TRIM24, TRIM54, TROAP, TRPV6, TTN, TUBB1, USP37, XIRP2, ZBTB2, ZDHHC14, ZDHHC20, ZFTRAF1, ZNF585A, ZNF610, ZNF625, ZNF787, ZNF790

Column: jciinsight-7-152198-s012.xlsx-SupplTable4_ClinicallyAction-Unnamed_6
Caption: Supplemental tables 1-14
Genes (9): CHD7, EVC, FLT4, GATA6, JAG1, KMT2D, NOTCH1, NOTCH2, SHOC2

Column: jciinsight-7-152198-s012.xlsx-SupplTable6_Rec_MetaSVM-Unnamed_5
Caption: Supplemental tables 1-14
Genes (32): ABCB5, ATP12A, C19orf44, CACNA1E, CACNA1I, COL4A3, COL6A3, DNAH7, ESRRB, FBN2, FCAR, FSHR, GALC, GCAT, GRM6, HCK, KIF18B, MYH15, MYH2, MYH8, NPFFR2, NR6A1, PLEC, PRKCSH, PYGB, RAI14, RBPJ, SLC26A4, ST6GALNAC1, TEP1, TPSG1, ZNF705A

Column: jciinsight-7-152198-s012.xlsx-SupplTable7_Rec_CADD20-Unnamed_5
Caption: Supplemental tables 1-14
Genes (210): ABCB5, ABCC2, ABCC8, ACSM2A, ADAM11, ADGRV1, AHNAK, ALDH1B1, ALK, ALPK3, ANKRD55, APLP2, ARHGAP17, ARHGEF12, ARL2BP, ASPM, ATG9B, ATP1A2, ATP6V1C2, BAHCC1, BDP1, BIRC6, BTN3A1, C19orf44, C1R, CACNA1E, CCDC170, CCDC9B, CDHR2, CDK5RAP2, CEMIP, CEP170B, CFAP221, CFAP61, CGNL1, CHD7, CILP, CLSTN2, CLUH, COBLL1, COL12A1, COL4A3, COL6A3, CPAMD8, CPLANE1, CROCC2, CST11, CTTNBP2, CWC22, CYP1A1, CYP2B6, CYP4F11, DAPK1, DDI2, DEFB125, DHTKD1, DIAPH1, DIP2A, DMPK, DNAH10, DNAH11, DNAH5, DNAH7, DNAI3, DNAJC2, DNER, DOCK6, DOCK8, ECPAS, ERICH3, ESRRB, FAM234A, FARP2, FAT3, FAT4, FBN2, FBXL19, FCAR, FREM2, FRYL, GADL1, GALC, GCAT, GIGYF2, GINS1, GJB4, GLI2, GOLGA4, GPR146, GRM6, HCK, HOMEZ, HSPB2, HSPG2, IFT74, IGSF22, INTS12, ITGB5, ITPRIP, KCNMB1, KDR, KIF18B, KIF26B, LAG3, LAMA5, LAMB3, LRBA, LRRC34, LRRN1, LYST, MACF1, MALRD1, MAP1A, MFRP, MOGAT3, MYBPC2, MYH15, MYH2, MYH8, MYO18B, MYO7A, MYOM2, NEB, NFE2L3, NLRP14, NOL10, NOS1, NPFFR2, NR6A1, NUP205, NXPE2, OBSCN, OR51E1, PALB2, PARP3, PBXIP1, PCSK9, PDE1A, PDGFRB, PDILT, PDZD2, PKP1, PLCB2, PLEC, PNPLA7, POMT1, PPP1R37, PRKCSH, PRPF40B, PRRC2B, PRSS37, PRTG, PWP2, PYGB, RAB37, RADIL, RAI14, RBPJ, RTTN, RYR2, SAMD15, SAMD3, SDK1, SDK2, SEMA3A, SEMA4G, SLC1A3, SLC25A10, SLC26A4, SLCO3A1, SLIT3, SPRR2D, SQLE, SREBF2, ST6GALNAC1, STAG3, STARD9, SYCP1, SYNE1, TEP1, THNSL1, TLE2, TPSG1, TSHR, TTBK2, TTC21B, TTN, UBAP1L, UNC80, USH2A, USHBP1, USP24, VPS13C, VPS54, VWA3B, WDFY4, WDR12, XIRP2, XPO5, ZBP1, ZC2HC1C, ZC3H8, ZFHX4, ZFP69, ZNF461, ZNF469, ZNF572, ZNF660, ZNF705A, ZNFX1

Column: jciinsight-7-152198-s012.xlsx-SupplTable8_Rec_PseudoCtCADD20-Unnamed_5
Caption: Supplemental tables 1-14
Genes (174): ABCA13, ABCA8, ADAM21, ADH1A, AFM, AHNAK2, AKAP12, ALDH1B1, ALPK2, AMER2, ANK3, ANLN, ARHGEF11, ASPDH, ASTN2, AURKB, BPTF, BRIP1, C19orf44, CAPN12, CCDC74A, CD276, CDAN1, CDC42BPG, CDH1, CDKL2, CELSR1, CELSR3, CEP170B, CEP295, CIMAP1B, CNNM3, COBLL1, COL12A1, COPB2, CROCC, CSMD2, CSMD3, CUL9, CYP1A1, DDI2, DENND1A, DIAPH1, DLC1, DNAH11, DNAH14, DNAH17, DNAH5, DNHD1, DOCK8, DPYSL4, DRD4, DUOX2, EPPK1, FAM20A, FASN, FAT4, FCN1, FLNC, FLT3, FLYWCH1, FMO4, FRAS1, GALNT15, GGT5, GPATCH2L, GSE1, GUCY2D, HAL, HEATR6, HECTD4, HLTF, HMCN2, HNRNPUL2, HOMER3, IFT122, IRAK3, ISM1, ITGA1, KIF19, KMT2A, KTN1, LAMA2, LARGE1, LGR6, LYVE1, MACF1, MEGF6, MICALL2, MMP25, MORN1, MPDZ, MROH6, MRPL10, MYBBP1A, MYH6, MYO3B, MYO5A, MYO7A, MYOM3, NEB, NME6, NME7, NOC2L, NODAL, NRAP, NUDT9, OBSCN, P3H2, PDIA6, PIEZO1, PKD1, PKDREJ, PLAAT3, PLCE1, PLEC, PRTG, PTCD3, PTGS2, PTPN13, PTPRF, PTPRU, PWWP3A, RABL6, RGP1, RNF213, ROS1, RP1L1, RRBP1, RUNDC3B, SCAMP4, SETX, SFI1, SHC2, SIPA1L3, SLC36A1, SLC7A2, SLC7A9, SLTM, SNX14, SORCS1, SPAG17, SSUH2, STARD5, SYNE1, TAL2, TAS1R1, TCHH, TDRD6, TLN2, TMEM169, TMEM260, TRIM55, TRMO, TRMT5, TTC23L, TTN, TULP4, UCP3, UGT1A8, UNC13D, USH2A, UTRN, VPS13B, VSX1, VWA3B, VWF, WWTR1, XDH, XIRP2, ZFAT, ZFHX3, ZNF318, ZPBP2

Column: jciinsight-7-152198-s012.xlsx-SupplTable13_Gene_modules-Unnamed_3
Caption: Supplemental tables 1-14
Genes (109): ACHE, ACVR2A, ADNP, ADNP2, ALDH18A1, ANK2, ANO10, APBB3, ATP13A3, B4GALT6, BEST1, BMP5, C6orf120, CADPS, CAMK2B, CAPN12, CARNMT1, CCDC174, CECR2, CEP170B, CHD7, COL24A1, CORO6, CPA4, CROT, CSMD2, CTSA, DLG5, EMC7, EPHA8, EVC, FBN2, FBN3, FLT1, FLT4, FSTL5, GATA6, GMPPB, GOLIM4, GOT2, HIF3A, HIPK1, HMCN2, IDH3A, JAG1, JAK3, KIF18B, KMT2D, LINGO1, LRP1, LRPPRC, MED12L, MIB2, MNT, MSMO1, NFRKB, NMI, NOTCH1, NOTCH2, PARP12, PARP14, PDE3A, PER2, PIWIL1, PLD1, PLEC, PLIN3, PLXNB2, PRDM14, PRSS48, PSD, PSMA4, RASAL2, RIMS1, RNF103, ROBO1, SDF2, SETD2, SHOC2, SLC17A9, SLC51A, SLC6A11, SMG1, SNRNP200, SNX21, SOX10, SPTBN2, SRRM2, STRN4, STXBP2, SUCLA2, SYNPO2, TACO1, TAF6, TECPR2, TEP1, TFEC, TMPRSS5, TNRC6A, TRAF3, TRIM24, TRIM54, TROAP, TTN, USP37, XIRP2, ZDHHC14, ZNF625, ZNF790

Column: jciinsight-7-152198-s012.xlsx-SupplTable13_Gene_modules-Unnamed_6
Caption: Supplemental tables 1-14
Genes (165): ABCB5, ABCC2, ACSM2A, ADAM11, ADGRV1, ALDH1B1, ALPK3, ANKRD55, APLP2, ARHGAP17, ARHGEF12, ARL2BP, ASPM, ATG9B, ATP12A, ATP1A2, ATP6V1C2, BAHCC1, BDP1, BIRC6, BTN3A1, C19orf44, C1R, CCDC170, CCDC9B, CDHR2, CDK5RAP2, CEMIP, CEP170B, CFAP221, CGNL1, CHD7, CLSTN2, CLUH, COBLL1, COL6A3, CPAMD8, CPLANE1, CTTNBP2, CWC22, CYP2B6, DAPK1, DDI2, DHTKD1, DIAPH1, DIP2A, DMPK, DOCK6, DOCK8, ECPAS, ESRRB, FAM234A, FARP2, FAT3, FAT4, FBN2, FBXL19, FCAR, FREM2, FRYL, GADL1, GALC, GCAT, GIGYF2, GINS1, GLI2, GOLGA4, GPR146, GRM6, HCK, HSPB2, HSPG2, IFT74, ITGB5, ITPRIP, KCNMB1, KDR, KIF18B, KIF26B, LAMA5, LAMB3, LRBA, LRRC34, LYST, MACF1, MALRD1, MAP1A, MOGAT3, MYBPC2, MYH15, MYO18B, MYO7A, MYOM2, NEB, NFE2L3, NOL10, NOS1, NPFFR2, NR6A1, NUP205, OBSCN, PALB2, PARP3, PBXIP1, PCSK9, PDE1A, PDGFRB, PDZD2, PLCB2, PLEC, POMT1, PPP1R37, PRKCSH, PRPF40B, PRRC2B, PRSS37, PRTG, PWP2, PYGB, RAB37, RADIL, RAI14, RBPJ, RTTN, RYR2, SAMD3, SDK1, SDK2, SEMA3A, SEMA4G, SLC1A3, SLC25A10, SLC26A4, SLCO3A1, SLIT3, SQLE, SREBF2, STAG3, STARD9, SYCP1, SYNE1, TEP1, THNSL1, TLE2, TPSG1, TTBK2, TTC21B, TTN, UBAP1L, UNC80, USH2A, USHBP1, USP24, VPS13C, VPS54, VWA3B, WDR12, XIRP2, XPO5, ZC2HC1C, ZC3H8, ZFHX4, ZNF660, ZNF705A, ZNFX1
